Paper: PMC6081372
Source: Rummagene, which extracts columns of genes from supplementary tables. Genes are given as human symbols even where the study used another organism, and not in the table's order.

Column: 41467_2018_5604_MOESM4_ESM.xlsx-Figure_3A_IPA_Analysis-Unnamed_5
Caption: We identified **1**  Supplementary Data 1
Genes (32): PPP1R12A, GATA4, REST, ADAM17, SMARCAD1, SOS2, SRC, CTSV, WNT2, DAB1, SFRP5, ARHGEF15, TGFB3, PPP1R14C, EFNB1, FLT4, SOX18, NFATC3, RAB5B, FGFR2, APH1B, KITLG, PRKG1, PRKAR2B, MAML1, SH2D3C, SORBS1, CXCL12, UNC5C, CDYL, PRKAG2, BMP10

Column: 41467_2018_5604_MOESM4_ESM.xlsx-Figure_3A_IPA_Analysis-Unnamed_6
Caption: We identified **1**  Supplementary Data 1
Genes (42): CTSB, MYL2, BRAF, FGFR2, FZD10, SOS2, PRKAR2A, EPHA7, NFATC3, APH1B, ID2, MYH7, GBX2, CXCL12, CDH2, TF, MYD88, RHOA, PPP1R3C, SOX6, COPB2, ADAM10, CREB3L4, PLCE1, NR2F1, PRKAR1A, HLA-A, ANGPT1, PRKCB, RACK1, REST, HES1, PRKAG2, ARHGEF15, NUMB, EFNB1, VCL, TGFBR2, SRC, BMP4, PDIA3, PFN1

Column: 41467_2018_5604_MOESM4_ESM.xlsx-Figure_3A_IPA_Analysis-Unnamed_7
Caption: We identified **1**  Supplementary Data 1
Genes (33): GNG11, RAB5B, MYL4, EPHA7, CLDN3, TGFB3, FZD10, RFNG, PRKCH, LAMP2, SET, ADAM10, BMP4, APOD, NCSTN, ARHGEF5, MAPK13, PLA2G7, ITGA6, SOS2, CXCL12, PXN, EPHB6, WNT2, RYR2, PRKAR2B, LATS2, TNFRSF1A, COPE, CDH2, GATA4, CAMK4, ADCY6

Column: 41467_2018_5604_MOESM4_ESM.xlsx-Figure_3A_IPA_Analysis-Unnamed_8
Caption: We identified **1**  Supplementary Data 1
Genes (37): PPP1R12A, SOCS2, PRKCH, MAGED1, TCF7L1, CTSD, PRKCZ, PRKAR2B, SRC, MAPK13, DTX4, PRKAG2, SDC4, PRKCB, GNA12, RHOA, PLCB3, TBX5, GATA6, VCL, FGF19, MAP3K8, ACTC1, ADAM17, JAG1, MYL2, DYRK3, WNT2, TGFB2, SOS2, ADAM10, PRKAR2A, CTTN, DDR1, RACK1, PDE4B, PRKAR1A

Column: 41467_2018_5604_MOESM4_ESM.xlsx-Figure_3A_IPA_Analysis-Unnamed_9
Caption: We identified **1**  Supplementary Data 1
Genes (34): PLCE1, CD44, ITGA8, ARHGEF16, JAG1, PPP1R12A, ACTC1, ID2, ID3, BMP2, GUCY1A1, PDE5A, PLCB3, HAND1, PRKCZ, MYL2, EFNB1, PTK2, PLCG2, PRKAG2, MAP3K4, TUBB3, PPP1R3A, RHOA, TGFB2, GNG11, PRKCB, ACTN2, TIRAP, DVL2, FGF19, GATA4, VEGFD, ACTA2

Column: 41467_2018_5604_MOESM4_ESM.xlsx-Figure_3A_IPA_Analysis-Unnamed_10
Caption: We identified **1**  Supplementary Data 1
Genes (27): CSNK2A1, GATA4, PRKAR1A, DVL1, PDE4B, TCF7L1, PRKCZ, GNA12, CBL, PTK2, ARHGEF1, MYL2, ACTA2, LTBR, DVL2, SRC, TGFB2, GNG11, NOX4, PLCH1, CD44, MAP4K1, PSEN1, MYL9, ACTA1, PLCG2, BMP2

Column: 41467_2018_5604_MOESM4_ESM.xlsx-Figure_3A_IPA_Analysis-Unnamed_11
Caption: We identified **1**  Supplementary Data 1
Genes (24): PRKCH, ELF3, ZEB2, ACTC1, IGF1, PLCG2, PLCH1, DPYSL2, DVL2, SDC3, NFKBIE, MAP4K1, EPHB6, UBC, SEMA3F, PRKAR1A, TGFB2, NPPA, PXN, GATA6, ACTA1, CSNK1G2, IGF2R, DVL1

Column: 41467_2018_5604_MOESM4_ESM.xlsx-Figure_3A_IPA_Analysis-Unnamed_12
Caption: We identified **1**  Supplementary Data 1
Genes (17): GNA12, PARVA, STAM, BMP2, RHOA, TCF7L1, MAP3K9, RACK1, APEX1, FOXC2, MYL9, PRKCB, AP1G2, FZD5, DVL1, PTK2, PLCG2

Column: 41467_2018_5604_MOESM4_ESM.xlsx-Figure_3A_IPA_Analysis-Unnamed_13
Caption: We identified **1**  Supplementary Data 1
Genes (16): MAP3K9, MEF2C, PLCB3, DVL1, EPHA7, STON2, ACTA2, PLCE1, NCSTN, CBL, CSNK2A1, TGFBR2, ROR1, FZD5, PRKCZ, GNG11

Column: 41467_2018_5604_MOESM4_ESM.xlsx-Figure_3A_IPA_Analysis-Unnamed_14
Caption: We identified **1**  Supplementary Data 1
Genes (17): GNB2, UBC, LCAT, EFNA5, NPPA, MYO6, ETS2, PLCG2, PRKAR2A, NGFR, ADAM10, MYLK3, SNAI1, SOX13, DVL1, GNA12, ADAM17

Column: 41467_2018_5604_MOESM4_ESM.xlsx-Figure_3A_IPA_Analysis-Unnamed_15
Caption: We identified **1**  Supplementary Data 1
Genes (12): TGFBR2, PRKCH, AP2S1, GNB2, PLCG2, BRAF, RASSF5, CDH5, PXN, FZD5, MYH6, FLT1

Column: 41467_2018_5604_MOESM4_ESM.xlsx-Figure_3A_IPA_Analysis-Unnamed_16
Caption: We identified **1**  Supplementary Data 1
Genes (10): PRKCZ, WNT2, VEGFD, FZD10, KIF7, FZD5, PRKAR1A, RHOA, PRKCB, RPS27A

Column: 41467_2018_5604_MOESM4_ESM.xlsx-Figure_3A_IPA_Analysis-Unnamed_17
Caption: We identified **1**  Supplementary Data 1
Genes (10): MYL1, PFN1, PRKCZ, EFNA5, AXIN2, MAML1, PSEN1, FGF8, PRKAR2A, RHOA

Column: 41467_2018_5604_MOESM4_ESM.xlsx-Figure_3A_IPA_Analysis-Unnamed_18
Caption: We identified **1**  Supplementary Data 1
Genes (7): TGFBR2, VEGFC, CDH1, ENPEP, PTK2, ACTN2, KLC1

Column: 41467_2018_5604_MOESM4_ESM.xlsx-Figure_3A_IPA_Analysis-Unnamed_19
Caption: We identified **1**  Supplementary Data 1
Genes (6): PRKCB, FZD10, ADAM17, MYL3, FGF8, GNB2

Column: 41467_2018_5604_MOESM4_ESM.xlsx-Figure_3A_IPA_Analysis-Unnamed_20
Caption: We identified **1**  Supplementary Data 1
Genes (6): DVL2, CDH1, PLCB3, ACTA1, CREB3L4, TUBA1A

Column: 41467_2018_5604_MOESM4_ESM.xlsx-Figure_3A_IPA_Analysis-Unnamed_21
Caption: We identified **1**  Supplementary Data 1
Genes (5): RPS27A, MYL1, TTN, VEGFC, GIT1
